Paper: PMC10912876
Source: Rummagene, which extracts columns of genes from supplementary tables. Genes are given as human symbols even where the study used another organism, and not in the table's order.

Column: ijpr-22-1-139985.nxml-Table_3-Name
Genes (10): JUN, CFL1, KRAS, FYN, ARRB1, SIN3A, MAPK1, PTEN, SMAD3, ACTB
